Paper: PMC9674422
Gene lists read by software from the paper's tables and supplementary files (Rummagene). Names were converted to human gene symbols, whatever the organism studied; row order is not kept.

Column: BMRI2022-7688947.nxml--Suspected_gene
Caption: There were 7 suspected genes of MSK pathogenesis (**Table 3**)  Genes related to medullary sponge kidneyHNF1BCLCN5GDNFATP6V0A4ATP6V1B1LAMA2RET
Genes (7): ATP6V0A4 ATP6V1B1 CLCN5 GDNF HNF1B LAMA2 RET
